Paper: PMC9762774
Gene lists read by software from the paper's tables and supplementary files (Rummagene). Names were converted to human gene symbols, whatever the organism studied; row order is not kept.

Column: NIHMS1833894-supplement-Supplementary_Material.pdf-0-Unnamed_0
Caption: including in both the ducts and acini of newborn pigs (Figures 1B, 1C, and **S1A**)
Genes (10): ADGRL1 CELSR1 CELSR2 GABBR2 GPR143 GPR27 GPRC5C PTGFR SUCNR1 TPRA1

Column: NIHMS1833894-supplement-Supplementary_Material.pdf-1-Unnamed_0
Caption: including in both the ducts and acini of newborn pigs (Figures 1B, 1C, and **S1A**)
Genes (12): CXCR4 EDAR F2RL1 FGFR1 FZD1 FZD7 IL1RAP LGR6 NTRK3 P2RY1 RARG TRAF5
